Paper: PMC11954797 (part 2 of 3)
Gene lists read by software from the paper's tables and supplementary files (Rummagene). Names were converted to human gene symbols, whatever the organism studied; row order is not kept.

Column: mmc4.xlsx-B_cells-gene
Genes (1780): LAMP3 LAT2 BUD31 PCNT MT-CYB SPOPL EP300 ARPC2 HMGB3 HM13 CKAP5 MORF4L2 ASCC1 ELL CCNG2 KLHL36 SNRNP27 RASA3 PPP3R1 H2AJ RPS3 CCNB1 SEC24A PRIMPOL TANGO2 MICOS13 PPP1R7 RPS13 ASB3 TIPARP MRPS26 CHAC1 COA5 HEXB RPS20 SF3B5 OASL NDUFB3 ATP2A3 SH2D6 POU2AF1 CD63 EIF4EBP1 UFD1 VPS72 BZW2 RHOA MYBL1 MAGOH CHEK1 RPS2 SGO1 HINT2 SOD2 CHST10 CYB5B PPP6R3 NIPA1 SAMSN1 SSBP1 COPE RABIF ZNF706 PDE3B EBNA1BP2 CREG1 METTL24 ARL6IP5 IQGAP2 RASGEF1A RAB39B CORO1C OTUB1 WSB2 SIKE1 CITED4 ITM2A SLC25A24 SKA2 SMC2 RCHY1 PSMC3IP BTBD19 SVBP CDC26 NUDT1 MED9 HNRNPA3 SRSF7 PSMF1 ATP5MC1 PIGY PDIA3 POLL CD72 TAF15 SDE2 CYTIP C9orf85 RPS6 CMTM3 GPR183 ANAPC13 CRIP1 RPL22L1 CEP85L DDX24 ARID4B GIGYF2 GTPBP4 IAH1 EIF3D PSMB1 KLHL18 PRDX6 COPS4 MYL12A SF3B3 CREM CENPP IL16 EIF1B SLX4 B3GNT2 TOMM5 LSM6 DHFR PDAP1 MT-CO3 RPL24 NCAPG NDUFS7 CSK FAM241A CD81 NUTF2 MCL1 SEPTIN7 ASPM MZT1 EDC3 SLCO4A1 CD47 GTF2A2 SLBP PRDX4 BCL6 DRAP1 SNX11 CENPN COXFA4 PTGR1 IBA57 POLR2I COX7C CARHSP1 WDR82 PSMA3 ATP5PB DTD1 TMSB4X AHR ACVRL1 KLF13 SNRPE PFDN5 PSMC2 G2E3 CD200 PTPMT1 QSOX1 ATP1B1 AP1AR GSTM2 ANP32E CDC45 DNAJC30 KARS1 HP1BP3 STX8 MRPL34 MYC CIAO2B BORCS6 MRPL28 ATF4 DPYSL4 ARIH1 PHKG1 RPL15 HAVCR1 CCDC88C NASP MCAT IFI27L2 NME2 DGKZ MT-ND3 UBTD2 UQCR10 POLA1 PRDX3 SNAP29 H3-5 MYL6 ARPC3 SLC35B1 EXOG MRPL58 KMT2C CDC6 PWWP2B FUS QPCTL ARPC1B CYB561A3 KIF23 CLTA PCF11 SPCS3 NDUFA10 CAB39 ANLN PSMA1 MCM3 ATP5MJ CALR CD83 RAD23A YWHAB SAR1A UBE2L3 MAPK4 LPCAT2 BOK RPL31 H2AZ1 RAB21 UBE2B CBLB RPL5 FANCD2 TIMD4 NDUFA13 PEBP1 MRPL37 FBXO48 CCT6A GPATCH4 PSMB4 PBK CCT8 ANKRD16 HJURP BTG1 FGD3 CD1C TSSC4 ENO1 THYN1 NELFA RPL13 BIRC5 HSCB CEBPG H2AZ2 SCG5 RPL14 GNS DOK1 CTPS1 TERF1 MAPK1IP1L TAPBP SLC44A3 EME1 DTX1 LIMD2 PPP1CA PRCP CENPM GOLGA7 TPM1 XPO1 RHOB TK2 GLRX3 SLC17A9 COX17 ICOSLG DTYMK USP15 GPX1 FGFR1OP2 PRKAG2 XPA SMIM15 HYPK YIPF5 GLCCI1 UGCG F2RL1 PCNA BICD2 RPL37A RRAS DNAJC7 TMBIM6 TTK HNRNPD RWDD1 STOM PPCS CTSA ATP13A2 GRN NDUFB4 NT5C2 TBCA PRKD3 MAP2K3 FYTTD1 RPL4 ZNF704 NUP42 RCC2 UBLCP1 MID1IP1 NDUFB2 OAZ2 RNF152 EFHD2 CSDE1 RAPGEF1 MRPL53 JCAD MAL2 RFC1 SMARCB1 PSME3IP1 EFTUD2 SOX5 EIF3M SKA3 IWS1 SSBP3 USP10 OXCT1 PHPT1 ARFIP1 TMEM50A HPRT1 IRAK2 DNAL4 SGPL1 PHF5A TRAPPC3 MRPL18 PRDX1 NDUFV3 ATOX1 RPL6 AIMP2 SLIRP DUSP1 TMEM175 FAM53A RPLP2 PRPF40A SH3BP5 MRPS11 EIF4B CHAC2 RPL12 VRK1 NTAN1 YBX1 ACAA2 CSRP1 TOMM6 PSMB6 PNISR TCF12 EIF5A2 GCLM RPS27A DOCK10 MDK NCAPH SELENOT ZBTB38 RAB2A AUP1 SRI PRXL2A PSMD10 FMC1 FOXP1 ARFGAP3 DKC1 LSM14A PDGFB PLCG2 BTG2 BLOC1S5 HEXIM1 PSMG4 HIKESHI POLR1F YWHAH HMGCR MGST3 LSM8 RPL32 ELOF1 NDUFS4 PPIH METTL23 HSD17B7 SMIM19 GATD3 DUSP14 ZC3H12D SIPA1L2 ARHGAP27 YWHAQ HSBP1 TUBB MYDGF MRPL51 HDGF SSR1 ORC1 SEPTIN5 EIF2B3 TACC3 CD79B TIMM8A LATS1 SQSTM1 LSM12 TMEM138 HSP90B1 PSMA7 MLF2 EWSR1 GNA13 SFT2D1 PSMC5 JPT1 TET2 RAC1 H2AX GUK1 MYH9 MTA2 RBM3 GPR171 PTGES3 TRAIP HSPA8 WBP4 ARF6 TPX2 ACTG1 DKK3 ZNF593 RPL30 CFAP20 TMEM154 ARAP2 BCL11A NDUFC2 SEC11C COPS8 CHAF1A SLC20A2 ATP5ME TMCO1 EIF2S3 RPP38 HMGB2 UFM1 POMK SRP72 RAD54L NFKBIB CD151 SRSF1 ZNF609 MRPS18C BLK MOB1A CSNK1D MED7 GSTM3 ANXA11 CDK2AP2 AP3M1 ST7 CNIH1 NOL9 NUDT16L1 MCRIP1 RAD21 ISCA1 RSRC2 ST3GAL6 C4A MIA3 LYPLA1 RPL37 SH3BP2 HMCES OGA REV1 SNU13 DGUOK MT-ATP6 DSTN CASP8AP2 ATP6AP2 NIP7 YEATS4 PTPN2 SYNE1 KIAA1143 RBIS OAZ1 NDUFB1 HAUS3 VMP1 VAPA DSN1 NELFB SAT1 RNF13 RPA1 RUVBL1 UBE2F NOP58 BTF3 CKAP2 TALDO1 BAK1 SUB1 GDI1 ILF2 COX7B TNFSF10 HIVEP2 CCNL2 SMARCC1 MYCBP2 PAIP2B FOS SEPTIN2 RPL39L RGS1 NDUFB6 UACA RANGAP1 CPSF4 MICAL1 RPL8 BLM SDHAF2 RPL23 HNRNPH2 UBE2D3 LYAR EDF1 MRPS24 RHOF RNF130 PHB1 RACGAP1 RAN PTPRC NEIL1 AFTPH DYNLT1 HSPE1 CENPC FANCB RPL36 RAD18 ITGB2 ZCRB1 APBB1IP MAPRE1 PMAIP1 EGR3 MCRS1 SRF RNF139 RPSA2 MCTS1 CASP3 BHLHE40 LRP12 SNX10 WDR1 MYBL2 ERLEC1 BZW1 RPS16 UBE2O PTPRJ GLRX5 ATP5F1D RUFY1 CYBA DPM2 MRPS12 CDC25B RNF19B SKP1 HECTD1 E2F8 SNRPB2 ARPC5 TOMM20 GAPDH NACA CHST2 RAC2 MRPS17 RNASEK ATP5F1B RPA2 CCNG1 RBM39 CEP44 MRPL38 HSPH1 RPL36AL RPS14 TMCC3 TUBA1B DNAJC1 FAU FOXO1 MRPS2 ZNF326 PARVG WAPL MRAS SH3BGRL3 MEF2A MYO9B GNPTAB RAB7A PBXIP1 HSPA5 RPL34 MRPS14 SLC7A5 TRA2A MRPL12 ERH JAK3 CST3 RPS10 SNF8 DYNC1H1 DDX17 PAFAH1B1 GRAPL YWHAG REEP3 TFDP1 SAP18 WDR76 THOP1 PRELID1 NFKBIZ MRPL19 KLHL24 KDELR2 CDKN3 ATP5PD PTP4A2 SNRNP25 MRPL33 SERBP1 SUMO3 LPIN2 ADH4 LYN ANKRD44 FBXO38 PNN STMN1 LY6E IFI30 AGO3 ATP6V0C COA6 IGFBP7 WDHD1 CCNI RBBP4 UCHL3 MT-ND6 DGKD PSMA2 UBAC2 NCAPH2 TIMM10 GLO1 TUBB4B COPS7A DDX3X TCEA1 NDUFAB1 LAPTM4A SMAP2 PRELID3B ATP1B3 SCAMP1 RPL27A SPC25 NUP43 ZFAND6 TMEM123 MRPS9 BCL2 EIF3I KIF5B DLGAP5 RUVBL2 PDCD6 C1D RPL11 CCNA2 SDHB ERP29 BYSL ZMAT2 CHMP4B COPS2 PSMD3 CISD2 TBK1 THOC7 CTSS RPL35A KLHL6 JUND TMEM9B CCNL1 NELFCD SF3A2 CYCS RALB RPS21 TXN POLD3 EIF2AK3 PLS3 CS HSPD1 DCLRE1A VBP1 NOTCH2 DENND5B UQCRB CHCHD4 PFDN6 NRK PTEN JARID2 PSAP NIPSNAP2 DNAJC9 RAMAC ATP5MF NR4A2 USP1 CPE TNFRSF21 VDAC2 BCL2L10 BASP1 MED10 PTPN22 MTHFD2 CYRIA HOPX CENPT GCSH RPL26L1 PIK3CB LCP1 TM9SF2 LIMK1 CDCA4 RNF213 RUBCNL KIFC1 CCDC134 PREX1 COMMD4 SLC25A36 HSPB9 HAT1 LMNB1 OSTF1 MAIP1 MRPS33 AP5S1 HCLS1 ILF3 FAM76B MRPS28 ZMPSTE24 TAGAP IRF5 PTPN7 EIF3J MATK EVI2A MRPL21 NUS1 BNIP3L CCT4 REEP5 COQ9 CDK1 HSPA9 CCT2 TIMM13 HLA-DMA HMGB1 HTD2 NF1 IFT20 PFDN2 BARD1 CLIC2 PALD1 RAB9A ZC3H15 DDX5 MT-ND4 CWC22 PIN4 CD44 ARHGAP24 OAF SAP30 AK2 NDUFB7 POLH PPP1R12A COPS9 DAPP1 DDX27 PARN CTSB CYB5R1 KANSL1 RPS15 RPS24 RHEB PPP1R10 MRPL23 CDC42SE2 MT-ND4L DMXL1 POLR1D SLC25A39 DHRS7 ERN2 YTHDC1 ARPC4 ABI3 ACTR2 LRBA SLC25A3 CNOT2 CD3D RANBP1 IFI35 SIVA1 CDCA7L SLC25A5 MT-ND2 SYF2 SLC4A7 RBM17 ASF1A VAV2 CAPZA2 PCNP CD74 PSMC1 VPREB3 SEPTIN6 QPRT DCTN3 UQCRHL RPL27 MRPL27 COMMD5 FUBP1 CARD11 POLDIP3 KGD4 TTC32 BRI3 INIP COX6C ZRANB2 RPS17 METRNL CDC42SE1 SSR3 MDH2 PSMA4 NDUFA1 PSMD14 THRAP3 TCF3 ZFP36L1 RBX1 MSL3 STMP1 ZNF608 TOP2A ESD TAFAZZIN CYTH1 TRIM59 SDHD FKBP4 TOP1 RGS20 RPS23 SUPT6H TMEM203 TRAF3 KANSL3 SPI1 ST6GALNAC4 LRRFIP1 SIAH2 DOK3 TOMM7 MSL1 TWF2 PPIF NSA2 PSMA6 TKT HIGD1C PTGER4 CSTB MBNL1 NDUFV1 POLE4 RPL29 DDX18 ARF1 ATAD1 NIBAN1 ATIC RPLP0 ATP5MK HIPK3 FOXG1 GNAI3 ABCE1 COTL1 TUBA3E KPNA2 HK1 ELMO1 SNRPN CDCA3 MICOS10 AARS1 TSPAN14 BBIP1 GSN NDUFA12 CNTRL ACSBG2 OTUD6A SSRP1 ODF2 ENPP4 LGMN MRPL50 SRRM1 FTH1 KIF15 CYP51A1 COX7A2L GINS1 CALM2 CD48 RBM26 AICDA SFPQ RLF ARHGAP15 CHTF8 DYNLL2 FEN1 RPS11 TBL1XR1 CD164 ANKRD39 PDCL3 MACF1 HSP90AB1 CLIP1 RNF126 UBE2N RPS8 SLC25A6 SUMO1 PDIA6 ISCU FAM107B CANX APLP2 ACAT1 HERPUD2 POLR2E ZNFX1 FKBP3 LUC7L2 ARL8B STT3B SNRPC SOCS1 RAB24 CKS1B PSMB2 P2RY8 RNF11 UBE2C KLF2 MCM6 NIFK RPS27L RPS28 LAPTM5 HELLS COX7A2 MRPL17 CXCR5 CLEC19A PIK3R6 TMEM208 MND1 ANAPC16 MPC2 CDK5RAP3 LRP3 SRP14 LSM4 KIAA0319L BRD3 LMNA INCENP EIF2S1 UBB UMAD1 HDLBP CENPF UBR7 DDX6 HHEX ADSL TSC22D4 SASS6 TMEM64 SMC4 BHLHE41 NDUFB10 SNRPD2 MAP3K8 ACTR3 CMIP CDK2 ATP6AP1 TNFRSF1B GLOD4 AFF2 ERGIC1 CBX3 CHD2 SMDT1 RACK1 DUSP23 CMPK1 IPO7 CEP20 TERF2IP HSP90AA1 P2RX4 ASNS RAB9B RMI2 TACC1 MIS18BP1 SNAPC5 ASPG POLR2L ANP32B IPO5 OPTN WBP2NL UTP3 PTTG2 CENPS MDH1 NHERF1 MPV17L2 MRPL57 TSPO TMEM87A RPA3 BRCA1 TCP1 MT-ND5 NCOA2 CHD7 ROMO1 CLSPN TMEM106B PLK3 HERC1 CAPZB GRB2 MAK16 ASH1L VAV3 SERP1 DCPS FAM174A SMARCE1 EIF3F TGFBR2 RPL19 STAG3 TUT4 RFC4 HVCN1 NPM1 IFNGR2 CHMP7 TOMM22 FNIP1 CCS RPS19 TST COQ10A CTSH UNG DNAJC2 PLEKHA2 CUL5 PTGES3L FH TK1 KIF4B NDUFA8 HMGN1 TCERG1 ID2 TMEM131 SYTL1 SEC61B NOB1 RDX MKKS NUCKS1 ATRX BLTP1 NPM3 NDUFB8 CHCHD10 E2F1 SLC35B2 HPF1 RRS1 DOT1L DRAM2 CENPW ZYX GPI MATR3 AP1S2 LYSMD2 RPL35 PELO TPT1 PXMP4 GALNT1 NUDC SUPT5H CSNK2A1 FAM174C GPR137B INSIG1 PAICS IRF2BP2 HMGN4 ADAMTS1 NDUFB9 KIF18A NEDD8 JCHAIN RAB11A URM1 TMED2 DYNLRB1 METTL5 ZC3H8 MRPL13 COX5A RGCC MAP1LC3B LLPH MSN SNRPD3 SET SAXO6 CD2AP MDN1 MPG TMSB15B MRPL24 ATP5PF CNBP SOD1 DOHH RER1 CALHM5 EIF3H RNF141 NFKBIA VAMP3 TRAM1L1 RPL38 TRAF3IP3 PFDN4 RERE NDUFA2 PSMD7 FAS BIRC6 SRSF2 EEF1A1 CALM1 XPO7 COMMD10 POMP INPP5D RFC2 ACTB IDH2 VIM PIN1 KIF18B RPS3A UCHL5 PPIL1 PSMD12 MESD NUCB2 SNRPA1 RPL9 RPL17 GADD45B OSBPL9 AP2M1 SUMO2 XPO6 ACP1 CENPE NWD1 EZH2 CENPU GGPS1 ADIPOR2 IP6K2 NDUFV2 KIF11 NBL1 ITPR1 TRIM8 ATP5F1C LSM3 LITAF FIGNL1 COX4I1 TBC1D9B KMT2E RPL7A UBFD1 TPM4 GSTO2 PARK7 METTL16 RPL21 BATF3 SRP9 COX5B ANKRD13A NUSAP1 MGAT1 RPLP1 WSB1 GMNN BIN1 CPSF6 RPN2 S100A10 HNRNPA2B1 MIF MARCHF5 PLAC8 BTF3L4 BCLAF1 HDAC7 BIRC3 TMEM223 GPC4 CCT5 PPIL4 UBE2T NDUFA6 TRIB2 NSMCE3 CNN2 NMT2 P2RY6 RPS4Y1 HMOX1 OGT YWHAZ BID ORC4 RPL18A CEP55 COXFA4L3 TMPO FANCL MVK DCK IER3IP1 CSTA SMIM14 HNRNPAB NAPEPLD NT5C3A RNLS STK32C RPS12 MCM5 H3-3B SRPK2 TSN WDR5B UBL5 CAPZA1 SRSF11 GKAP1 DENND3 NUF2 ARHGDIB PNRC1 PRELID3A NUDT21 MIS18A ACP5 PPIA LDHB GNG5 LRRC8D KXD1 HSPA4 PIK3R1 ERCC6 DUSP5 SCAMP2 BRCA2 PACSIN2 PRADC1 DNAJC19 PSMC6 SEPTIN9 SLC7A3 UBA52 PPFIBP1 CLTB PNRC2 DUSP10 EIF3B PFN2 NDUFAF4 KAT6A TAF13 PRIM2 RPS15A GNB1 ELOVL5 HNRNPA1 TMEM258 MTPN GSR ARL6IP1 MRPS31 ARHGDIA CIB4 SEC61G RAB6A OCIAD1 TIMM17B SRP19 DCTN2 MCPH1 SAR1B SH3KBP1 NDUFAF8 MCM4 FOXM1 HAUS6 MYOM1 MT-ND1 TMEM267 ARID2 HK2 HEMK2 LPAR5 RNF166 SYNCRIP RILPL2 RRM1 NCAPD2 UHRF1 RAD51 MRPL43 LBR PRKAR1A NCOA7 HBS1L TRAPPC6A DBI SERF2 SPTSSA NAP1L1 CDT1 MAST4 OSTC ANAPC15 SNRPD1 UBR5 COX6A1 PTRH2 BTBD1 PBRM1 AKIRIN2 ARL1 DRAM1 DUT LMF2 SDHA DHX15 NUDT14 TPI1 MCM2 HSPA2 MRPS6 UQCRQ NOP56 CWC15 EIF3L RASAL2 DAZAP1 MT-CO2 ALG2 POLE3 PDCD4 AP2S1 CASD1 PDCD5 EIF3E ABHD14B PTCH1 GPX4 PSMD1 CENPK PRRC2C DNAJC15 HIVEP3 FYN PKLR TNIP2 NFATC3 RPN1 NDUFS3 TTC3 RSBN1L HERC2 PPIB CXCR4 SUSD3 ABRACL LDHA PHF6 ZFP92 TXN2 STK26 CCDC50 RPS29 ST3GAL2 NMRK2 EEF1D SDHC RPL10A NDC80 BLMH ATP5MC3 TVP23A PSMA5 INTS13 CDKN2A COPS5 MTPAP PIK3AP1 CR1L PROM1 SEC22B CIAO2A TRIP12 LAMTOR5 ITGB1 NBEAL2 DNAJC8 NDUFS5 UBE2V2 KHDRBS1 BPNT1 REL PGAM1 RSL24D1 RNASEH2B COPS3 TTC39C HNRNPH3 ZBTB1 RFC3 PPP1R2 ALDOC RPS6KA1 ARHGAP11B RBM38 NDFIP1 ETS1 SUCLG1 XRCC2 PYGL DNAJC18 TFDP2 NUMA1 ERP44 LSM5 PPM1G ATF3 TXNDC15 WDR3 MT-ATP8 LAMTOR2 TBL1X SLC2A14 TFAM SCO1 CDR2 BORCS8 JMJD1C RAB10 IL20RA UBE2E1 DNMT3A KNSTRN PPP1R8 RPL7 UQCRFS1 FAM32A RPL23A EIF3G PIGBOS1 WASL EEF2 C1QBP MARCKSL1 NDUFA5 UBE2S EMC6 PGLS GTF2H5 AKR1B1 ARHGAP45 ZFYVE26 CACYBP ACBD6 NUCLEOLIN MYL12B GRK4 HNRNPDL ARL4A IGF2BP3 RPS27 HNRNPUL1 MAD2L1 PER2 TNIP1 IRAG2 SCP2 INSIG2 ATAD2 POLR3K NUP88 STX7 IRF8 PABPC1 CALCA CDV3 B2M ATRIP MGAT2 PDE4D PLEKHA3 YEATS2 NAP1L4 PGK2 RASA2 OAT SUV39H1 ARHGAP19 ADK COPZ1 WDR41 ATAD5 RSU1 TPM3 MRPL48 ANKRD11 CCDC59 AIMP1 RTF2 CTSZ PES1 UBE2J1 WEE1 KATNA1 WNK1 SLC43A2 SNRPF DDX46 CSNK1A1 RRM2 SSR2 ENY2 COMMD1 MSMO1 TOMM40L CCDC25 GPR157 NDUFS6 TICRR ADD3 CEBPZOS BANF1 MRPL35 CCT7 DAD1 EIF4H PHTF2 PRKCD GTF3A EIF6 DNAJA4 ALYREF BRMS1L RPL3 EPN2 EHBP1 ANKH MRPS21 FMNL1 RCN2 EEF1B2 PGD TXNDC17 TEX264 EIF2S2 G3BP1 PFDN1 SRPK1 SPCS1 DPYSL2 RPS26 CHURC1 UQCR11 EBAG9 RPS7 BRD2 PSMB3 IMPDH2 EIF4G2 GNAI2 POLR2H MED30 RPL22 FKBP1A AGFG1 EIF1 DEK ARCN1 CENPH CETN1 PDE6D NFKB1 MT-CO1 TAF3 JUN CSNK1G1 DCTN6 PPP1R21 ST6GAL1 CARMIL2 SF3B6 DDOST BPNT2 CDC42 EZR NDUFB5 PARP1 SF3B1 BAZ1B MRPL54 RBM24 SELENOW LY96 SRSF3 TM2D2 ATP6V1G1 IRF1 LBH SH3BGRL SMIM20 RFC5 MRPL44 GRK3 YBX3 CD38 TMED10 EPC1 NDUFS8 RBBP7 TMEM263 RASSF3 NHP2 AHCY PTPN6 SMC3 FTSJ3 NPEPPS TCP11X2 UBALD1 UQCC5 LEPROTL1

Column: mmc4.xlsx-Myeloid_cells-Unnamed_0
Genes (1882): NR4A1 FBXW11 PLK1 TIMD4 ZNF326 SMAP1 DTD2 RPS11 TTC27 NRBF2 DCXR FNIP1 SIKE1 TOMM22 BET1 UBE2G2 H3-3B PTRH2 POU2F1 SSBP1 LY96 EIF1 MDH1 PSMA3 ZBTB46 MAP7D3 TSPAN15 FAM107B PDE4D ERLEC1 TYSND1 UTP25 YBX1 PHF10 PABIR1 CAST CSRNP1 ZEB2 EIF3J RPS17 SNRPD2 PTPN22 EEF1A1 TUBA1B MRPL57 SLC66A1 RAB8B IFIT5 DHODH BZW2 BCL2 EVL SPCS1 SAMSN1 RPS27L MICU1 MARK1 TENT5C NIBAN1 CYB5R2 ERGIC1 MGST3 COXFA4L3 STMN1 DNAJC7 GCSH FKBP5 C17orf75 COX5A HTRA2 BCL11A PRDX6 CIAO2B RNF11 MTMR10 RIOK3 TMEM214 INCENP DENND1B NDC80 RPS15A FRMD4B SLC2A6 COX4I1 GMDS ANTXR2 GPI RAB11A MRPL22 MAGT1 EIF3I ZBTB38 TET2 RARA MCM2 FTH1 BLMH VIM DOCK10 SEC13 IRF4 MT-ND4L HACD3 ERGIC3 SP3 PLAU PDIA6 PLBD1 CDC37 MRPL54 ZNF831 IFRD1 PSMB6 FABP3 XBP1 MAN1A1 PSMD3 ITGB5 HTRA1 NIP7 PRDX1 PPIB TRIM59 POLR2L CYTIP S100A6 MRPL43 RBPJ MT-ND4 MGAT2 TCF12 C3 CSF3R SDCBP2 VCP AARS1 SKAP2 RPS29 SELENOK ALG6 CNTRL CST3 DTD1 SURF4 CSRP2 HES1 DDX27 NOTCH1 NDUFS6 MRPS26 RPL27A SOD1 PPP3R1 CLN6 RGCC SCAP NCAPD2 DDX6 RRM1 SASS6 CCNG2 NDC1 FAR1 SGK1 UBE2D1 ABHD17A RPL36A MYO1E TMEM63B MTMR2 HIPK2 HOXA7 IFNGR2 RPS25 SIPA1L2 RPL15 SEPTIN6 PSMD12 ANO5 DBNDD2 R3HDM1 APLP2 HIVEP1 HPGD TXNDC5 PRP4K MRPL40 ZNHIT3 DUSP10 PSMD14 SMC4 DNMT3A MESD CKAP2 MYO1F MAK16 NHERF1 SLC40A1 KIF18A IL6R PXMP4 FEN1 SDHC RPL11 SERP1 NADK2 MYO5A SPIC PSMD7 SEC61A1 CD81 FOXG1 MARCHF1 CD80 RPL21 METTL23 LIMK1 CHAC2 CSNK2A1 PPIF ARHGDIB KIF5B TGFB1I1 CENPI ADGRG2 PPDPF PTPRJ ZFC3H1 SLC25A5 SP1 GRN FLOT2 STAT5A OSTC GRAPL RPL17 LAMTOR3 SPC25 MCM4 UEVLD FERMT1 CENPN ACTG1 STT3A CEBPZOS RER1 SEPTIN7 NUDCD2 EEPD1 TIMM22 SWAP70 SDHD IFNG SEH1L CCDC88A EIF4EBP2 KIF11 MRPL34 SEPTIN9 CWC15 BAG3 NOP9 SNAPC3 EIF2B2 NUSAP1 PSIP1 ST7 KDM5B HES4 NUF2 NATD1 PEBP1 GRAMD4 MTFP1 LIMS1 ACBD3 DNAJC2 TPD52L2 RPS12 KRAS IQGAP2 ABCE1 ATP5F1C SRP68 GPX1 CDH2 AGPAT5 CENPP FARP1 ARRDC2 SMC2 RNASE6 EIF5A2 HDGF FNDC3A ARHGAP45 COMMD1 SCPEP1 COPS5 FANCL CYTH3 SMAD6 CCT2 NCKAP1L SSR3 IMPA1 FMNL1 CC2D1B TMEM120A SIL1 RTN4 METTL24 NPC2 SOCS3 MAFF BTAF1 FKBP3 DCLK3 EXOSC1 AKR1B10 UST CD3D DERL3 RFFL FLT4 IFT20 SNX22 AP2M1 MYBL2 TMEM258 EFHD2 ADSS2 PCMTD1 FXYD6 LMAN2 ATP1A1 FGD4 TLE4 QSOX1 IFNAR1 IRF8 CDCA7L ADGRG6 EAF2 IPO5 FKBP14 PTPN21 MYDGF DNAJC10 S100A10 PABPC1 RAB43 ITGB3 DCK TKT NARF P4HB RPL3 PPA1 H2AZ1 KLHL42 NDUFA6 NFE2L2 MBP CEP162 LY6E NDUFC2 MZT1 NOL7 HSCB RAB5B SEC61B METRNL YME1L1 DNAJC1 RPS27A RUNX2 RPS3A PPIA TOP1 CUL3 WSB1 SNX9 ECT2 CCL1 DNAJC8 MFSD2A JAK1 MTPN MAN2B2 LBR CLIP1 ACTR2 PGD ANXA11 JADE1 IL13RA2 SEPTIN2 SMIM20 PHB1 EPN2 UQCRC1 RASGEF1B DDOST PRELID1 TNFRSF21 RAB4A VCAN MECR PIK3AP1 FLNB DNAJA1 TTC32 BAZ2B TGM4 CTSC MYO9B CNIH1 DUSP7 RPL30 TMPO JUND RERE H2AX EHD3 CENPF MRPL38 CAPZA1 ANAPC13 TAX1BP3 ABCC1 DRAM1 TP53INP1 UBE2W CALU BEND7 SPI1 LYZ DUS1L PSTPIP1 TOMM20 GALNT11 USP45 MAML2 PGLS TM9SF3 MRPL21 TMED3 NCOA7 PDIA3 CALML4 NDUFA12 YWHAZ ARL6IP5 GRK2 STAT3 CKS1B RFTN1 PCF11 SELENOS IL16 ZFAND6 RWDD1 TGFBI LYN ABCA1 HSPA2 HOPX ITGB1 COX7C MRPL28 STK26 HSPH1 ARL11 RPLP1 BHLHE41 CD79B RGS11 ALG5 DIPK2A TMEM9B ATP6V1G1 PCBD2 MCM6 RHOQ YTHDC1 CHAC1 MTCH2 ARHGAP30 NOTCH2 ZFPM1 MICOS13 ELK3 IQCB1 CYTH1 CCDC186 SLC7A3 CCL14 IL1RAP RPS2 ZFAND3 TPM3 ZBTB37 MRPL44 PITPNA GADD45G CDKN3 SRSF10 COXFA4 ACAT1 NDUFA1 TARP TMEM223 SLC6A6 SLC7A5 CDC45 CXCR4 COPA TMEM268 TPX2 SEC11A SRI TLR4 SLC66A3 POLD3 HSPA13 GM2A SLC45A3 TBC1D8 SH3PXD2B MIS18BP1 EZH2 TRAPPC4 KIT ETFA COX7B PNISR CCT5 PLEKHO1 TEX12 SLC5A6 RPL12 ADCY7 ADH4 ATP6AP2 TIAM1 PCNT TSN CSF1R DIPK1A E2F1 RPS13 GNAI3 GRSF1 DNAJC9 STK10 ATP2B1 IRAK2 IGF1R LRRK2 SPOPL RPL26L1 CHST13 ATF4 SLC25A4 HADHA TATDN3 BIN1 STOML2 RUNX1 ACTL6A CAB39 ACTB OAT CRIP1 KIF23 LRRC20 TNFRSF1B MAP4K4 RFC4 GAPDH PID1 KNSTRN NDUFB3 CYCS FASN CCT8 ELOVL5 EMG1 FN1 USP15 MRPL19 TMEM87A PGRMC2 SNRPF EIF3G ITPKA PDIA4 SNX10 ASAP1 PAK2 MT-ATP6 MTA1 LTA4H HPF1 GRP AHR NUCB2 CST7 URM1 BCL6 MANF PRNP HCLS1 OASL CD82 RNASEK PNRC2 TIMM13 TMEM203 SIK1 TUBB6 PEX10 GNA13 ANXA5 ARID5B AFF2 GNE HMOX1 AIMP1 AIMP2 FABP7 NUP37 RASSF1 ARL1 SLA CCR8 VEZT RSL24D1 RANBP1 FKBP4 HOXA5 TNFAIP2 AK1 SQSTM1 FHOD1 CHCHD10 WDR11 KCNK1 OLA1 WARS1 HSD17B10 NDUFB9 PAICS MID1IP1 LRRFIP1 HYPK TENM3 VMP1 TSC22D4 ZEB1 RAMP2 IGFBP7 NCAPG MT-CO3 SNRPA1 RPL18A RASA2 IGSF11 MCFD2 TGFB1 POU2AF1 SLC25A24 KLF6 RPS19 TRAF5 CD99 NDUFS8 UBE2J1 NPEPPS PARK7 SLAMF8 MAP3K8 BIRC5 TVP23B EDEM3 IL1R2 SMPD1 ANKRD11 CREB3L2 SNAPC5 EXOC3 DERL1 PRDM8 VPS37B NET1 SPTY2D1 UBE2H MAP2K3 RACK1 PSMD10 SERBP1 BLCAP DIAPH2 WBP1L MPP1 TPMT TXNDC11 MDH2 CCL4 NASP YIPF4 NUB1 MT-CO1 CEP55 CD44 NUDT21 WDR5B HNRNPH2 SAR1A MDN1 ERP44 SYNCRIP NUDT1 BTG2 COX6C ENY2 JAGN1 RPS7 TOMM7 DOT1L UHRF1 RPS4Y1 MRPL32 RAP1GDS1 IL1B NPM3 SLK TRIO RNF130 RPL39L FYN KCNK15 TAGAP NDUFB6 UBE2E1 SSB CYSLTR2 MCL1 PIK3R6 ENO1 UNC13D LATS1 HMGCS1 EIF5 MED7 DDX3X HSPA8 ITPR2 EI24 IKBKE WDR77 SHTN1 DPM2 RASGRP3 ILK CDK5RAP3 MEF2C HERC1 CPSF4 HSP90AA1 VAC14 ST3GAL1 PLK3 S100A4 NUCLEOLIN RPL35A UTP20 RPS24 BTG1 IMPDH2 UBL5 RPL22L1 ARFGAP3 EEF1D RASAL2 CBX3 TXN2 CYBC1 VAMP4 VAV2 RAB5C BIRC6 SAT1 G6PC3 ATP5PB LRRC59 BID CCNB1 AP2A2 CREM MAGOH ST6GAL1 HSPB9 CD83 CCT7 B4GALT4 NAT10 LEPROTL1 LCP1 IL4I1 MTHFD2 MT-CO2 CREG1 HM13 NEURL1 SLC2A14 UPF3B RAD18 PTGER4 SSRP1 RNASET2 MTFR1L CCND3 DMXL1 PLA2R1 CELSR2 NEDD9 YBX3 DHX37 UBE2G1 RABGAP1 SNAP29 ORC1 PLAGL1 LAP3 SLCO2B1 SH3BGRL3 SPSB1 DECR1 RPL34 SYNGR3 GLS2 CADM1 TALDO1 ETV6 TGIF1 TCF7 BRD1 NCOR2 UBFD1 MPC1L ARF1 CORO7 CCNI MTFR1 NRDC CBFB SKI NFKBIZ TMEM43 ATP6V0B HMGB3 CIB4 DCLRE1A H2AJ PLA2G7 STIM1 ATP5MK HEMK2 AKAP1 CLIC2 RGS14 REL STAMBPL1 MAP3K5 KIF15 CDCA3 HJURP RAC2 STMP1 NRIP1 HBEGF NPTN UBE3A NCF2 RPN1 EIF2AK3 PIK3R5 LGALS2 TMCC3 MIF HS6ST1 ANKRD13A CRELD2 RAD51 TMEM39A CALM1 GNS THYN1 IMMT COX7B2 RPLP2 CCNI2 PDHB SPTBN1 CAPN11 NSMCE3 SINHCAF TXNDC12 CNPY3 SDC4 UBTD2 EMC6 LRR1 ACAA2 P2RY6 CD47 SYNE1 PLOD2 EMC3 TXNDC17 BRCA1 YIPF1 MRPL15 H3C10 VAV3 MT4 RPS27 WDFY3 TMEM64 CCNL1 CETN3 NDEL1 SLC37A2 JUN COPS7A RPL38 LAPTM5 MRPL48 MAN2A1 SCAF11 LASP1 PEDS1 UBL3 COTL1 ALDH18A1 SDF4 MRPS28 RPL32 PHF12 RCN2 EDEM1 ATP6V1H IVNS1ABP MRPS11 NDUFAB1 NDUFA13 NDUFB5 WBP2NL RPS15 HELLS RPS20 CKB PCNA GLRX3 MOGS C1QC RPL7A HNRNPA3 EIF2S1 ZNF644 RPL6 DOCK8 NMNAT3 POLR1D BRD2 LPCAT2 RCOR3 ATAD5 JPT1 FUCA1 PRDM1 ACTR3 DGKD STAB1 LGALS3 TBC1D9 TOP2A ACAD9 NDUFV3 ST6GALNAC4 RNF126 DAP TGFBR2 AURKAIP1 TARS1 VMA21 ATP6V1A COPE RPL9 CHD7 MRPS24 DPCD ASNS UQCRHL KTN1 S100A11 MOSPD1 NDUFA10 TUT4 HIC1 NDUFA8 CKAP5 PSMC5 RAB30 PLEK LYAR UBE2B POLE2 ATP6V0A1 RASSF5 KPNA2 REEP5 RPL7 CCR2 TMEM263 FICD ACVRL1 FBXW7 BIK MORC4 MARCHF5 SEC61G UBA52 IER3IP1 ALYREF MDM4 SMAD1 ASAH1 CSTB MAD2L1 CYBB OCIAD1 FOSB SGMS2 MRPL18 CENPC P2RY4 TOMM6 ZFAND5 ADD3 FBRSL1 SEC62 PLS3 PDE4B GOLIM4 SLC4A7 TBL1XR1 DNAJA4 CCR5 NINJ1 IFNGR1 MRPL33 NMRK1 ADIPOQ NAA50 KIF4B RBP5 CHCHD3 C1QA MCM3 RALGAPA1 DUSP5 RBBP6 SERTAD2 ST3GAL2 VPS29 SRPRB RBMS1 TMSB4X ATP6AP1 PTPRC SEC11C FSBP SEPTIN5 TIMM8A SSH2 KIAA0319L CSF1 OTUB1 ZC3H13 ARF6 GLRX TIMP2 C1QB BCCIP HDAC2 MAPK9 RAB39B SEMA3D OXCT1 RNH1 ARRDC3 TK1 MCF2L ZNF706 PGK2 MPC2 UTP3 CREBRF CTSH FYCO1 MCM5 LITAF AIF1L RPL10A GLT8D1 GSTA3 TCF3 DARS1 MRPL3 SPEN SH3BGRL MT-ND1 COPB2 GNB1 TMED10 PHTF2 GHITM SMARCA1 DGUOK NDUFB2 RAB20 CMTM3 PSAT1 BSG ELOC GINM1 TNFSF13B PNN IL20RA MACF1 MAFB HIF1A TRIB2 COPS7B HYOU1 IAH1 TNIP1 SLC16A6 POP5 CYB5A ATP6V0D1 CD74 MCTS1 PTGDR PPFIBP1 BZW1 MXD1 PPP1R12A RPS10 HDGFL3 LBH ITGA4 PTGS2 ALCAM H2AZ2 VPS13A MARCO PTPMT1 CFAP20 RPLP0 ATRX SDF2 ACSL1 UBE2S GADD45B ZNF593 SOCS1 N4BP1 MT-ND6 TMSB15B COX7A2L HMGN1 UQCR10 VBP1 TCERG1 METTL6 LIPA CARHSP1 BCL2L10 PIK3R1 ATP5PD CHST2 SEC31A SNAP91 CYBA TCEA1 YARS1 RAC1 MICAL2 RPL37A METTL16 BNIP3 RPN2 COX5B TMBIM6 ZFYVE26 ANAPC1 COPG1 DENND5B HMGB1 ARHGAP12 RAB7A CCPG1 FARP2 PACS2 MTSS1 EIF2D EHBP1 MRPL51 PLCL2 PRDX3 EFHD1 TMED2 NCKIPSD GNG10 LPCAT1 JAK3 PTPN13 ZC3H15 KIF20A ATP5MF HHEX SEMA4B TNFRSF13B RFX7 POLR1F SAP30 SMAP2 CSTA ANKRD44 SSR2 SGPL1 SARS1 ANAPC5 DDRGK1 FASTKD4 S100A12 NUMB XPO1 MIS18A ERP29 PDGFA ATP10A LAMP3 RUFY3 RGS1 HMGCR PUM2 SEC63 CHAF1A RIF1 MRPS14 ECHDC3 RPL36AL PTAFR SLC30A7 CCND1 ATP5PF NFKB1 TFDP2 AUP1 GPATCH4 OSBP PDE3B SBNO1 LY86 RAB5A ATP5MC1 CDK5RAP1 AKAP9 RPL14 RPL23 NAV2 PTGES3 TNFRSF6B MITF RCHY1 WWP1 ATP1B1 RPL23A MT-CYB SCCPDH BHLHE40 FCER1G BPNT2 MBNL1 SATB1 ZCCHC24 IRF1 ICOSLG BTF3 GMNN TXN KLHL18 COPZ1 NCAPH2 TMEM97 USP1 RGS3 HSPA5 RCSD1 HAVCR1 REXO1 RPL31 EIF2AK4 RAD23A POLE3 SLC23A2 SDCBP EPRS1 PMAIP1 ALDOC CEBPZ ARL4C ARGLU1 SRP14 PTTG2 ATP5F1B YTHDF2 KCNMB1 JCHAIN RPS8 NDUFS3 TRMT61A PNRC1 LCP2 DAB1 CNTNAP1 SSR1 USP14 MRPS23 GPX3 TMEM181 UQCRQ PFDN6 PDLIM5 AK2 HERC2 RPL35 DUT MOB3C CTTNBP2NL MAD2L1BP RPL37 GOLGA4 ALG2 TBL2 RCAN1 CENPK NDUFA5 MRPS12 XPO6 MT-ND2 SH3KBP1 RPL24 PSMD13 IRF2 NUCKS1 TWF2 SRGAP3 MARCKSL1 SYNGR2 GNLY GOLM2 DOCK9 JMJD1C ERGIC2 TIMM10 CD48 C9orf78 RAP1B DENR TIMP3 PTPRE MARCHF8 EMC7 PJA2 ITGAV ATIC SRPRA KPNA4 RUBCNL IBTK TLN1 SEC14L1 HSP90B1 ARHGEF18 MARCKS SRP72 BTF3L4 HNRNPU SLC35E3 PIM3 ERN2 HIKESHI CYB561A3 MAL2 RC3H1 HOXA6 FAM185A DPAGT1 TMEM208 SPDL1 LMF2 TMED7 RPL36 DEDD BMP2K TIMM17B CXCL8 PRRC2C FAM133B RHOB RPS28 TPI1 RPL13 SDF2L1 MRPL58 CDKN1A TCP1 SEC22A SLC35B2 SLC24A4 LGMN SNRPD1 TPM4 CTPS1 TENT5A RPS16 SH2D6 TMCO1 CLNS1A FKBP9 YWHAB PIM1 PDCD5 RRAS GSTM3 EIF4B GIGYF2 FBXO34 UGDH DSCC1 SLC35B1 USP36 NBEAL2 GNG2 MDM2 ATP2B4 KIAA0232 INHBA ACP5 FYB1 RPS21 NCLN PARP1 CDC42EP4 TMEM141 HDDC2 THEM4 IL10RA IDH2 ARPC1B NDUFB10 PGAM1 RRAGD PTPN6 SOD2 RAB29 ALDH7A1 ARHGAP18 NAP1L1 PDCD4 TBC1D15 PPIL1 FAS B4GALT1 UBB RPL22 MIA3 EIF2S3 FGR ID2 CLTB PRPF40A CNIH4 BIRC3 GRK3 MRPL9 HSPD1 CAPZB DENND4C SNU13 SLC16A3 EMP1 LRP1 RPS6KA5 SLC16A1 PTPN11 WNK1 FCHSD2 MERTK MLF2 PPP1R16B RRBP1 PAPSS1 SMARCC1 FDFT1 JARID2 TERF1 PSMB1 EEF1B2 CDK6 RDX ATP6V1B2 HOXA4 CTSA HERPUD1 ANXA1 SAXO6 MT-ND3 MMP9 RRS1 TM9SF2 CELF1 PLAC8 TPT1 PPP1CA BBS5 PLIN2 IARS1 SLC1A4 SLC4A2 ERN1 TLE5 TNS1 SNRPE MAIP1 SVBP STX7 HDLBP BRMS1L DAD1 PPIG MRPL37 NRK EIF4G3 DEK ZDHHC6 NDUFB7 RPS3 RACGAP1 ARHGAP27 KDELR2 DNAAF9 DUSP1 OGDH MARK3 SLC25A31 ELOF1 LMAN1L SLC19A1 PPAT CDK1 HECTD1 PSMA2 MAPRE1 ATP13A2 UQCRFS1 TUBA3E RPL8 ARCN1 EIF3F RPL4 DNAJC11 NUP43 ATP5MC3 BANK1 OSTF1 IL18 UCHL5 KDM7A MT-ND5 MRPL23 SLC43A2 PLEKHB2 FES TUBB2B DCUN1D5 WIPF1 CXCL13 SH3PXD2A RAB3A RELL1 TMEM267 PPARD PSMB7 PSMA5 ITGB2 EIF3L COQ10A MRPL50 ZFP36L1 CD164 RPS14 KAT2B MRPS25 TRAF3 LSM3 PSMD2 IRAG2 SRP54 ERO1A DLGAP5 RUVBL1 KHDRBS1 ROCK1 ASS1 REV3L WDSUB1 NMRK2 CCT6A ASF1A C1orf159 SRM PIK3CB RFTN2 EIF3A ARL8B STK40 BLTP1 NSD3 RPA3 MYH9 EIF3B BORCS6 SPCS3 OAF RFC5 PER3 ASH1L RP2 CLCN7 NHP2 TAX1BP1 GPR183 NPM1 NME2 FBXO5 ITM2A BRCA2 STT3B RREB1 CTSZ ZC3H12C CHTF8 PLEKHA1 DDX51 NUAK1 ABCC4 SNRPN CUL5 CASP8AP2 GINS1 UBE2C PI4K2B ZYX SUMO3 GLCCI1 CBFA2T3 UBQLN1 RPS26 ARHGEF6 UCHL3 HK2 DUSP11 DAPK1 CARD9 PIK3CD EZR RAB7B DNASE1L3 GAPVD1 RASSF2 PSMA1 UROD INSIG1 PRKCD PHPT1 HAUS1 MEF2D CDK2 KMT2E TRAM1L1 SLIRP UBQLN4 CBLB ST8SIA4 SRP19 NDUFV1 PWWP2B SIAH2 SH3BP5 RBIS LDHA RASSF3 AIFM1 PITPNM3 DSTN ABCC5 CENPW RPL27 TMEM123 PLEK2 BAK1 MYLIP ATF3 TIA1 PSME3IP1 PITHD1 KGD4 IGSF1 RUNX3 DKC1 MRPS31 C10orf71 SCD ENAH OTUD6A LSM6 FOS TNIP2 PRG3 EVI2A MMADHC TICRR FARSA IKBIP GPR137B GALNT1 RHOA PSMD1 TAB1 IFI30 B3GNT3 DEF6 ITPR1 PRCP UQCR11 PRELID3B RTCB ATP6V0E1 PFDN5 THOC7 RAPGEF1 MRPL17 RAD21 ASPM ELF1 ERH CD300LG TSC22D1 IFI6 DRAM2 BLVRA CSNK1D ARHGAP11B ERAP1 SH3BP2 SMOX PMP22 NUTF2 RASGEF1A SDHAF2 GORASP2 MGST1 PRDX4 MRPL12 TMEM242 CTSV RNF220 HMGB2 KLF13 WASL PSMB2 TMEM106B CASP3 FNBP1 RRM2 LAMP1 AP1S2 ATRN G2E3 VSIG4 CHMP2A AGO3 CKAP4 LDHB ZBED1 NDUFS7 AKR1B1 EIF4G2 PYCR1 TMEM131 NT5C2 BCAP31 SRSF6 RPS6 DUSP12 TNFRSF1A MAP3K7 PIP4K2A ARHGEF12 HELZ ARID3A CLTC YIPF5 MRPL35 SLC25A51 MPPE1 CENPS NDUFB4 CCDC88C B2M ELL2 KMT2C PDIA5 FAM162A LRBA GPAT3 IL6ST ELL PSMG3 DDX53 POLR2E POLE4 CUX1 TMBIM1 COX6A1 RPS6KA1 UFM1 THOP1 NFKBIA RPL29 PACSIN2 SEL1L PALD1 SLC25A3 EBAG9 DNAJC3 NADK PIGBOS1 CALR CMIP AHCY ALG12 TTYH3 PRR5 WAPL CTSS RAB14 PIGX FAU PPT1 PDAP1 ACTN1 MYC CYRIA FKBP11
